Paper: PMC6161799
Source: Rummagene, which extracts columns of genes from supplementary tables. Genes are given as human symbols even where the study used another organism, and not in the table's order.

Column: oncotarget-09-33403.nxml--Name_of_Marker
Caption: via a group of surface markers. The main colorectal CSC markers documented are CD44, CD**1**  Surface markers of colorectal cancer stem cellsCD44CD24CD133CD166Lgr-5EpCAMALDH1Oct 4SOX-2NanogCD29CD26CD51
Genes (8): ALCAM, ALDH1A1, CD24, CD44, DPP4, ITGAV, ITGB1, PROM1
